Source: Rummagene, which extracts columns of genes from supplementary tables. Genes are given as human symbols even where the study used another organism, and not in the table's order.

Genes (5): C5, C3, C2, C6, C4A
Column: LC-025-D5LC00614G-s004.pdf-150-Unnamed_3

Paper: PMC12487923
